Source: Rummagene, which extracts columns of genes from supplementary tables. Genes are given as human symbols even where the study used another organism, and not in the table's order.

Genes (10): LARP4 SERPINB5 NRIP1 DONSON KLHL24 FNDC3B ADGRL2 DLST SLC71A1 FAT1
Column: jcav10p6105.nxml--Gene
Caption: GC cells54, 55. A study regarding GC conducted by Li,J, et al showed that circ_**1**  CircRNAs associated with gastric cancerPVT1SERPINB5NRIP1DLSTFNDC3B/DONSONLPHN2HIAT1LARP4KLHL24FAT1

Paper: PMC6856571
